Paper: PMC11519310
Gene lists read by software from the paper's tables and supplementary files (Rummagene). Names were converted to human gene symbols, whatever the organism studied; row order is not kept.

Column: 12265_2024_10524_MOESM2_ESM.xlsx-E-MTAB-1243-E-MTAB-1243
Genes (88): ADARB2, ALCAM, ARAP2, B3GNT5, C22orf31, CACNA1D, CCL3, CCNB2, CD68, CDH19, CDX4, CENPF, CHI3L1, CHRDL2, CKAP2, CLEC2B, CMTM1, CPLX1, CYP4F2, DCAF8L2, DDIT4L, DEPDC7, DIAPH3, DNAAF3, ELOVL2, EVI2A, FANCA, FCGBP, FZD10, GABRD, GDAP1L1, GLYATL3, GP1BA, GPR65, GPR84, GSTT2, H1-5, HAPLN1, HJURP, HLA-B, HOGA1, HOXD9, HSD17B6, IFI30, IGFBPL1, IGFN1, IL1RN, KCNE1, KCNE2, KLF15, LGALS9C, MICAL2, MNDA, MS4A14, MSR1, MXRA5, NECTIN4, OCA2, PCDHB15, PCLAF, PIANP, PLA2G7, PLCZ1, PPP2R2C, PSORS1C1, RDM1, RHCE, ROPN1, S100A9, SIX1, SLC37A2, SLC6A19, SPP1, STXBP4, SV2B, THY1, TLR2, TMEM53, TNFRSF11B, TNFSF13B, TREM2, TTC9B, TUBB3, TXNL4B, UBE2C, WDR74, ZNF432, ZNF44

Column: 12265_2024_10524_MOESM2_ESM.xlsx-GSE194154-GSE194154
Genes (48): ADAMTS2, ADISSP, ANKRD30BL, B3GALT5, BEGAIN, BRD3, BRINP1, CA3, CCDC175, CCDC59, CDS1, CELF4, CHRM5, CPNE4, CRISPLD2, CSTF2T, DNAI7, DPEP1, EYS, FSTL4, GPR148, GRHL3, HSPE1-MOB4, KCNQ5, LAPTM5, MTFR1, NBPF1, NKX2-8, OR5W2, OTUD4, OVOL2, PNPLA6, RASD1, RPS6KA2, RTN4R, SLC45A1, SMAD6, SSTR3, TMEM143, TMPRSS11E, TNFSF4, TNRC6A, WARS2, WASF3, YEATS2, YWHAZ, ZNF546, ZNF628
